Paper: PMC5484007
Gene lists read by software from the paper's tables and supplementary files (Rummagene). Names were converted to human gene symbols, whatever the organism studied; row order is not kept.

Column: v1.xml-TABLE_III-System
Genes (5): EDAR, CFI, AQP1, PRB1, KNG1
